Paper: PMC13739759
Gene lists read by software from the paper's tables and supplementary files (Rummagene). Names were converted to human gene symbols, whatever the organism studied; row order is not kept.

Column: JEX2-5-e70202-s002.xlsx-20230330-Proteins-N-Exopher_no-GeneID
Genes (68): P4HB, VIM, TPM4, TPM2, H4C1, KRT8, FN1, ANXA6, FSTL1, TUBB3, HSPA5, TUBA4A, THBS1, MYH9, DPYSL2, GSTP1, YWHAZ, DCD, TUBB2A, TUBB, C4A, FLNA, MYH11, MYL6, ALDOA, CFL1, KRT17, S100A11, HSPB1, VDAC2, MFGE8, MYL9, TPM1, CKAP4, SERPINH1, ENO1, YWHAB, TPM3, TUBB4B, EEF1A2, CLTC, MYL12A, CFB, ATP5F1B, ATP5F1A, TUBA1A, ANXA5, MSN, PLS3, ACTA2, MYH10, TAGLN, GC, CFL2, POTEF, ANXA1, ACTA1, EEF2, HSPA8, A2M, EEF1A1, MYH6, DPYSL3, VCP, MYH7, EEF1D, IGFBP7, ANXA2

Column: JEX2-5-e70202-s003.xlsx-20230330-Proteins-N-LEV_no_dupl-GeneID
Genes (120): FLNC, CFB, HSP90AB1, YWHAB, SLC3A2, MYL9, HSPA5, RAB1B, MYH11, HSPA2, YWHAZ, RPL18, KRT16, RPS3, ATP2B4, ATP2B1, ATP1A2, PKLR, TUBA4A, TUBB4B, MYH10, GDI2, GSN, LDHB, POTEF, EZR, NTN1, MFGE8, CALD1, ENO1, IQGAP1, RAB5B, CRYAB, GNAI3, TAGLN, DCD, GNAS, PRDX1, ATP2A2, GNAO1, ATP1A1, ANXA6, PFKP, ITGB1, FLNA, VCP, AHCY, PLS3, MYH9, VCL, TUBB6, LDHA, RAB14, PSMC4, CFL2, RAB6A, ALDOA, HSPA1A, GNAI2, VDAC1, VIM, RAB5A, ATP5F1B, YWHAG, SERPINC1, FN1, HSPB1, ENO2, CLIC4, TUBB3, TUBB2A, UBA1, GSTP1, HSP90B1, RAB5C, RDX, S100A11, RAB10, ANXA5, ATP5F1A, TUBB, CLTC, H4C1, A2M, C4A, ACTA1, GNAI1, RPLP2, ANXA3, DPYSL3, HSPA8, GC, SFRP1, PGK1, KRT17, RAB1A, MYL12A, CLEC3B, PFN1, CAP1, HSP90AA1, ANXA1, HSPD1, UBC, ENO3, CTNNA1, APOH, EEF1A2, CFL1, TUBA1A, APOA1, P4HB, FABP3, GNA13, MSN, COL1A2, AHNAK, HLA-A, EEF1A1, ANXA2

Column: JEX2-5-e70202-s009.xlsx-20230330-Proteins-N-sEV_no_dupl-GeneID
Genes (367): SLC44A2, ANXA11, GPI, ANGPTL2, RFTN1, SPTBN1, CFL1, APOC3, GNAS, HLA-B, COL3A1, MYH3, ATP5F1A, CTNNB1, GJA1, TUBB3, RBP4, VAT1, ATP2B4, PKM, DNASE1L1, CPNE3, TNC, CDH2, TLN1, SLC16A1, CD36, NID2, DSC1, CLU, C4A, YWHAG, RAB14, CKAP4, THSD4, PFKP, RPL4, NDRG4, TUBB8, EHD3, VDAC2, LAMB2, HSPB1, H2BC11, HSP90AB1, CANX, THBS2, ATP1A2, CCT3, GPC1, SNAP23, COL4A2, EDIL3, ITGAV, ARPC5, RAB10, MDH1, CYFIP1, NPNT, UGP2, TMED10, EMILIN1, PLXNB2, GNAQ, EEF1A1, MFGE8, CYB5R3, CTNND1, TSPYL2, LTBP1, APOE, S100A11, FERMT2, RAB11B, AKAP12, SRSF3, RPL18, MYADM, TAGLN2, ANXA5, KRAS, ACLY, MVP, APOH, VIM, MYL9, GNAI2, PLSCR3, RPSA, JUP, RAN, AP3D1, CAPZA1, PSMA5, PTGFRN, CLTC, RAP1B, LGALS3BP, FTL, G6PD, ENO1, ENG, CKM, ITGA2, SERPINH1, GNAI1, GNAO1, PTK7, MYH1, PARVA, CTNNA1, COL18A1, RPS8, LAMC1, RHOA, FLOT1, EPB41L2, CMPK1, MYH9, SLC1A4, ANPEP, KRT4, TGM2, DYNC1H1, SFRP5, PRDX5, TMED9, CD9, SPTAN1, ANXA4, LAMA2, ZRANB1, COL6A2, GPC4, CD151, TSPAN9, PDIA3, FASN, H4C1, PEBP1, VCP, GNA13, SLC1A5, AQP1, CACNA2D1, TAGLN, SEPTIN2, RAB5A, COL6A1, PDLIM3, H1-2, RRAS2, GSTP1, FN1, AHNAK, ITGB1, KRT8, GNA11, TUBB4B, MAP4K4, FABP3, RDX, HTRA1, RRAS, GNB1, FDPS, RPS18, ACADS, ARL6IP5, EHD1, ATP5F1B, LTF, ITGA3, CAP1, P4HB, GDI2, MYL12A, CLIC4, MYO1C, SERPINF1, RAB1B, RPS15, ANXA3, TPM3, DLG1, ILK, RAB13, CD44, ITGA11, LAMB1, SLC2A1, TIMP3, RAC1, RNH1, WDR1, UBC, ATP1B3, MYO1B, FLNC, PDIA4, RAB5C, EHD2, SRPX, SOD1, AP2B1, TPT1, EEF1G, ITGA7, HLA-A, MYH7, PPP2CA, EEF2, ATP2A2, ANXA1, S100A10, CNP, NRAS, IQGAP1, H1-0, ATP1B1, DPYSL3, MYL6, PGK1, GNAI3, RAB1A, ARF4, MYOF, ITGA5, BASP1, BSG, HLA-C, SDCBP, PDCD6, HSPA8, IGSF8, HSPA1A, RAB5B, FLNA, CD81, HSP90AA1, CCT8, TUBA4A, NAP1L1, NCAM1, ALDOC, NPPA, ICAM1, EZR, FAP, SH3BGRL3, CD47, COL6A3, YWHAH, HSPA5, CFL2, COL1A1, H2AC20, MSN, DPYSL2, ATP2B1, CRIP2, STXBP3, CRYAB, HSPA2, CD276, TP53I11, YWHAQ, ECE1, CAV1, HSPG2, PPID, ELN, PTGIS, ENO3, CHMP4B, ITGA1, LRP1, RAB7A, TUBB2A, MYL3, LDHB, RPS16, FTH1, PRDX2, FSCN1, RAP1A, TPI1, ADAMTSL4, FARP1, BCAM, SELENBP1, MYH6, PLS3, THY1, MYH10, PACSIN3, THBS1, FLNB, CAMK2D, MYH11, PKP2, CASQ2, RHOG, PDCD6IP, POPDC1, SERPINE2, ITGB5, RPL14, PGAM1, CFI, PFN1, NRP1, CLIC1, ANXA2, MCAM, GDI1, COL15A1, CCT6A, KRT17, NME2, POSTN, ATP1A1, CCDC80, ANXA7, UBA1, NT5E, SLC3A2, PCBP1, LDHA, PON1, RAB6A, TUBB, VCL, KCTD12, BST1, CSPG4, EPHA2, AP1B1, COL1A2, RPS3, RAB23, TUBB6, ARF3, GPC6, PRDX6, COL12A1, ALDOA, SLC8A1, CAMK2B, KRT16, TUBA1A, NTN1, MARCKS, ANXA6, HSP90B1, PRDX1, RPS3A, DES, CPNE5, SH3GLB1, EEF1A2, SFRP1, PFKL, H1-5, RTN4, EHD4, PPIA

Column: JEX2-5-e70202-s006.xlsx-20230330-Proteins-H-Exopher_no-GeneID
Genes (748): TUBA4A, KARS1, RPL9, NARS1, ALDH7A1, PSMD13, HLA-C, STAT3, AHNAK, MYH3, NXN, MFGE8, NCAM1, CLTC, DDX39B, ANP32A, RAD23B, PRDX3, LMOD1, LPP, IDH1, HSPA5, EXOC1, SOD1, PARK7, CDH13, HMGB1, THOP1, HSP90B1, CAND1, CSRP3, LDHA, ATP5F1B, PFKP, GNG12, H2AC20, TARS1, PSMD14, TNNC1, NMT1, IARS1, LMNA, RPS16, TPM4, MCAM, SLC25A5, ADH5, NUDT4, HSPB6, SPTBN1, PPP2R5D, BSG, RPS21, TAGLN, RPS8, SH3GLB1, CUTA, HSPE1, RSU1, PTGR2, NUTF2, TOM1L2, FABP3, RPS5, HINT1, PDLIM7, PDIA4, NHLRC2, NES, PPP2CA, PPP1R7, DDB1, MAPK1, UBR4, SEPTIN2, PGLS, HNRNPA3, RBPMS, RPL32, SERPINH1, RPLP0, PURA, PTGR1, AIMP2, NPTN, CCT4, CAPZA1, RPLP1, EEA1, ARPC1A, ASAH1, FNTA, EEF1G, FH, ANXA3, KRT18, LDB3, TPM3, MSN, H1-2, YARS1, NPLOC4, TUBB4B, CALU, OXSR1, AIFM1, CAPN2, EIF4A1, MYL9, RPLP2, CARS1, GPI, TUBB3, POPDC1, CHMP4B, APOBEC2, UCHL3, MYL7, RPL7A, CORO1B, SEPTIN7, EPRS1, RPL26, PPP1CB, RPS9, CKM, TLN2, RPS20, COPS6, CYB5R3, ATP1B1, TPT1, AP2B1, MYL6, GSTM3, HSP90AA1, LTA4H, PSMA7, SLC16A1, PSMD7, STAT1, HNRNPDL, NAP1L1, ARPC2, RPL11, FTH1, SEPTIN10, PRKAR2B, CYFIP2, PDLIM1, KCTD12, PITPNA, FN1, CALM1, RPSA, HNRNPL, PRDX2, PTPA, P4HB, MYH6, GNA11, DNPEP, RPS10, RPL12, TKT, PGM5, VDAC2, RNPEP, LGALS1, ILF2, TPP2, YWHAB, CAVIN4, FLNB, RPS13, OTUB1, STRAP, RPS23, EHD1, ITGA7, DARS1, RHOA, RAD23A, TUBB8, MB, GDI1, PPP2R2A, RPL14, CCT8, EEF1D, RO60, VCP, MYH10, RPL21, KANK2, GSTM2, PSMD6, H4C1, MYADM, LTF, NDRG4, AGL, RPL22, ACTR3, RPL6, ATP5PD, COPS7A, OLA1, EIF2S3, NAE1, FERMT2, CCT6A, CNDP2, TPM1, UQCRC2, VIM, RPL4, ENO3, ACO2, DPYSL3, APEH, HNRNPK, PYGL, PSMC6, XPNPEP1, SERPINB6, CKAP4, PFDN6, PRKACA, STRN, CCT2, CALR, PDLIM3, PHGDH, KLHL41, SEPTIN9, RPS17, RAB5C, NAXD, BZW2, GNAI3, UBA6, PFN2, RTCB, CNN1, PSME1, CCT7, SRSF3, RNH1, RAB7A, HSPA8, CPVL, MDH1, CRYZ, GANAB, RPS6, CACNA2D1, PPP2R1A, EFHD1, SLC3A2, PSMD12, SLC2A3, AKR1A1, PRDX4, BASP1, CYFIP1, GNA13, RPS2, SERPINB1, PSMD4, RAB14, PDIA6, RAB10, PGAM1, GDI2, PGD, ARPC4, GYS1, ACAA2, ARF4, RPS24, MPI, ACO1, CALD1, ACTR1B, DUSP3, FHL1, TSSK4, RPL24, CAVIN2, LRRC47, PALLD, RHOC, VPS26A, CCT3, SLC2A1, XRCC5, COL1A1, ACAT1, C3, GSR, ROCK2, HNRNPA1, UCHL1, PSMA3, DCD, CBR1, NUDT5, LDHB, C1QBP, SLC8A1, VPS35, SEPTIN11, ARF3, KIF5B, ATP5F1A, AIMP1, PSMB3, ARHGDIA, MAPK14, YWHAQ, UBE2L3, HSPA1A, ANXA6, YBX1, RPL17, PSMC4, TPD52L2, EIF3F, ACP1, PGAM4, ANXA2, HNRNPA2B1, IPO9, PFDN2, WDR1, WDR77, NT5C, GNAI2, SET, AHSA1, TPD52, FLNA, RPL7, GOT1, TSPYL2, RAB6A, SORD, GBE1, EEF1A2, UBQLN1, HSPD1, PSMC1, PREP, COPE, PTPN11, CAST, STMN1, DPP3, HNRNPU, EIF4G1, RAB11B, SHISA8, EIF5A, C4A, RPL39, RPS3, ACTR1A, WARS1, ME1, BAG3, AP2M1, MYOZ2, EEF1A1, RACK1, PDCD6IP, RUVBL1, MYBPC3, TUBB2A, RAB2A, PSMA6, IQGAP1, CAP2, HDGF, EEF1B2, FARP1, LGALS3, AK2, NIT1, RPL18, SPTAN1, ITGB1, PLEC, CAPRIN1, NPEPPS, RAB5A, EEF2, OSBP, HNRNPF, CORO1C, POPDC2, RPL38, PSMB5, ACTA1, NACA, KRT8, ESD, GALE, CAND2, EHD3, HSD17B12, TLN1, LARS1, GNAQ, DLD, RALA, PACSIN2, DBN1, PPP5C, MYL2, HARS1, PGM1, TNNI3, PSMC2, PSMC3, YWHAE, EIF3C, TUFM, RPS19, AHCY, USP14, ADSL, ACTR2, RAB1B, SYNCRIP, PCBD1, CS, NME2, BPNT1, PLPBP, GSTP1, PRKAR2A, ENO1, COPS8, PSME2, USO1, SEC31A, A2M, MYL4, SULT1E1, COL3A1, PSMA2, YWHAH, AARS1, CSE1L, NAMPT, NAXE, NRBP1, MDH2, DCTN1, ANXA1, GNAO1, CFL2, GRHPR, EPM2AIP1, ATP2B4, UNC45B, CSPG4, CAVIN1, S100A11, GC, CCT5, G6PD, AK1, DNM2, PSMD5, RUVBL2, TUBB, ARHGAP1, GFPT1, RAP1GDS1, AP1B1, DYNC1I2, MVP, IPO5, ALCAM, PDLIM5, CRIP2, PLS3, MYH1, CLIC1, MAP1A, GNAS, ACBD3, EIF3G, EZR, PLIN3, COPS4, GSK3B, CAPZB, PFKM, MYL3, YWHAZ, MYH13, PSMD3, RPS14, ANXA5, PGAM2, IPO7, UBA1, CLEC3B, KRT17, ISOC1, RPL36, PSMB1, WASF2, RAB5B, DSP, ZYX, HLA-A, MYOM1, CFL1, SH3BGR, XRCC6, CLIC4, CKB, EIF2S1, EIF3B, GOT2, VARS1, PPIB, BLVRA, GSTO1, GLOD4, SNX1, RPS15A, STOM, KPNB1, PSMA1, NEXN, NUCLEOLIN, ACTR10, DCTN2, S100A10, PABPC4, GLO1, ACAT2, PRDX1, EIF4A2, MYL12A, MYH9, RAB13, CAPN1, RAP1A, PSMD11, GNB1, YWHAG, PICALM, ATP2B1, LSM5, PPP2R5E, STIP1, PYGM, COPB1, CAV1, SLC25A4, ACLY, HSPA4, ILK, XIRP1, SPTB, UGP2, PKLR, CRKL, SEPTIN5, QDPR, GET3, TUBB6, HSPA9, S100A13, COL1A2, SND1, IDH2, PAFAH1B1, PSMC5, TPI1, TXNRD1, KRT4, CAMK2D, RPS27L, VASP, ALDOA, COPB2, JUP, HSD17B10, DDAH2, ANK3, NNT, EIF3A, HSPA2, PSMA5, CD151, ETFA, ENO2, ECH1, TAGLN2, HADHA, PSMA4, EHD4, DYSF, CASQ2, PGK1, HSPB7, PARVA, NIBAN1, AP3D1, ALDOC, HNRNPR, PRKACB, FTL, RPL30, SLC1A4, LSM3, EIF3D, DPYS, RAB1A, CYCS, TPM2, TCP1, PHPT1, PKP2, UBE2D2, LANCL1, TSN, GNAI1, HSPB2, POTEF, CTNNA1, PFN1, MYH7, IMPA1, RTN4, RDX, PA2G4, SCRN1, RAN, ACTA2, EIF2S2, EIF5, RPS3A, RPS4X, PFKL, HSPB1, RPS18, COPS2, EXOC8, UBA3, XPO1, PRDX5, PYGB, USP5, SLC25A3, H1-0, ADPRHL1, ATP2A2, EIF5B, DES, CAPZA2, SNX6, CD9, UBC, FKBP3, AKR1B1, RPL27, PEBP1, TNNT2, ATP1A2, ATIC, RPL10, RPL23, ITGAV, RPS7, UBE2V1, ATP5MF, PRDX6, ECHS1, HLA-B, PALM2AKAP2, CAMK2B, PABPC1, MCTS1, MAP1B, PSMB4, KTN1, PSMB7, H2BC11, HSP90AB1, ATE1, FSCN1, GPC1, SMS, HK1, PPIA, RPS26, SGTA, HDHD2, PDIA3, CASP3, NEDD8, RPL27A, RAP1B, RPS15, IDE, PPID, DSTN, EIF3K, CANX, COPA, RPL35A, MTPN, CMPK1, FASN, TUBA1A, MYH11, EIF3M, PRMT1, SORBS2, DYNC1LI1, NAP1L4, RPS25, RPL35, TFG, GALM, DNM1L, TALDO1, EIF3E, TTN, CAPNS1, PSMD1, VCL, ARPC1B, RARS1, SEPTIN8, TMED10, ATP1A1, APOA4, PAICS, DPYSL2

Column: JEX2-5-e70202-s008.xlsx-20230330-Proteins-H-LEV_no_dupl-GeneID
Genes (65): ENO1, GNAI3, YWHAZ, GSN, ENO2, ATP5F1B, XIRP1, HSP90AB1, DSTN, FN1, MVP, ANXA11, CCT6A, HSPA8, UGP2, PYGB, HSPA1A, PSMB4, LDHA, YWHAB, TGM2, ALDOA, PLS3, DPYSL2, LGALS1, VCL, PYGM, GNAI1, HSPA2, MFGE8, DPYSL3, PGAM4, PFKM, HSPA5, SMYD1, ITGAV, CSPG4, DARS1, POTEF, MAP4, NES, TLN1, CRYAB, PYGL, RPS2, ALDH9A1, ENO3, TUBA1A, ATP2B4, PGM1, PARK7, PFKP, VCP, H4C1, PTGFRN, TUBA4A, GNAI2, KRT16, PRKAR1A, PSMD2, NAP1L4, CKMT2, HPX, AKR1B1, HSP90AA1

Column: JEX2-5-e70202-s001.xlsx-20230330-Proteins-H-sEV_no_dupl-GeneID
Genes (868): RRAS, SPNS1, ARPC2, GDI1, HNRNPA1, RPL6, VCP, PSMA6, TBCD, CXADR, EHHADH, PSMD2, RPS2, PRMT5, RAB10, TAGLN, STOM, ALDOC, PSMA3, TSPYL2, CAPZA1, YWHAQ, EXOC1, UBE3C, RPL12, ITGA1, PFDN2, GCA, ACAT2, CAPNS1, BSG, PDLIM5, HNRNPAB, CS, HNRNPR, LAMB2, RAC1, NPTN, LGALS3, CAMK2D, RAB1A, MMP14, ABCE1, EIF3G, KIF5B, TPD52L2, SRI, IGSF8, HSPA4, LGALS3BP, ZYX, HNRNPD, SERPINH1, PSMB5, MACROH2A1, TFG, NIBAN2, PGAM1, GSTP1, MTPN, ATP1A1, PAFAH1B2, S100A13, ADH5, TTN, CCT5, LASP1, EIF3C, ARF4, SRSF1, MYH9, AP2B1, ALCAM, HNRNPL, PLXNA1, TUBB4B, BZW2, ARPC4, ANXA6, SLC12A2, ARF3, MVP, RPS14, PALLD, H3C1, HSP90B1, NDUFS8, PSMD12, HNRNPK, DNAJA1, PFN2, LGALS1, CD81, RAB5C, JUP, CSRP3, RSU1, EZR, NRAS, ENG, PICALM, VPS29, USP9X, CAVIN1, ESD, COPG1, RNH1, RIC8A, IARS1, CFL1, CKM, HSPA5, SH3BGRL, SLC44A2, EIF3I, UBQLN2, RPS15, RAB5B, GNB1, PIR, FNTA, ARPC5, MAP1A, RAB7A, TARS1, ITGA7, YWHAG, PSMB4, PURA, SUSD2, QPRT, RPSA, EEF1G, PPP1R7, RPS24, BLVRB, RPL7A, CAPZA2, UBE2V1, MAP4, SPTAN1, RPL10, AARS1, PSMC2, RHOG, KRT8, HSPA8, ENO3, AHNAK, NACA, RPL4, RAN, UQCRC1, VCL, PDHX, PPIA, HSP90AB1, ITGA9, PSMA1, RDX, PFKL, GNAQ, CLTC, RAB14, MFGE8, PDHB, COPB1, PLSCR1, EHD3, EHD2, KRT16, ANXA5, CDC37, G6PD, XPO1, EXOC4, CYFIP2, NARS1, NNMT, SMS, HK1, ELAVL1, PRKAR1A, SYNCRIP, IDH2, DBN1, GYG1, THBS1, HSP90AA1, PACSIN3, ROCK2, AKAP12, GNA13, ATIC, HNRNPA2B1, NDUFS1, PRKAR2B, RHOQ, DYNLT1, LRP1, STRN, RPLP2, CASQ2, RAB1B, SORD, MAP1B, GPD1L, ILF3, PSMC5, YWHAH, EIF2S2, RPL17, ATP1B3, PAFAH1B1, ANXA11, NRP1, GNAI1, TGM2, TSPAN9, CTNNB1, DERA, SOD1, PREP, GPNMB, UBA6, CLTA, CAPN2, NIT1, UBQLN1, ARCN1, DUSP3, C4A, OLA1, NECTIN2, SULT1E1, PLSCR3, ACAA2, MYL6, COX5A, GRHPR, RPS3A, MYOZ2, GPC4, PGM1, AAK1, ACTR1A, TPM3, ACTR1B, CLIC1, VAMP3, HADHA, SCAMP3, RAP2C, VPS37C, RPS4X, COL1A2, GFPT1, LTBP1, PSMC4, CCT4, BLVRA, GRB2, MAT2A, NUDT4, CPVL, ATP5PO, TPM2, NPEPPS, ABCF1, LAMP2, CALM1, PRDX2, RAB11B, LAP3, ITGA2, RPL9, PSMD6, PHGDH, FAP, SNX2, ATP5MG, ACADVL, NUDC, SNTA1, RPL14, ENO2, PAK2, EMILIN1, DDX39B, CCT8, P4HB, GPX1, PLXNB2, FLNB, DDX3X, DYNC1I2, PFKM, RPLP0, RUVBL1, DYNC1LI1, AKR1B1, S100A10, TRPC6, RRAS2, COPS4, KCTD12, TMED9, PI4KA, NAGK, HMGB1, APOH, LTA4H, ATP1A2, TUBA1A, TPM4, CCT6A, RAD23A, CYFIP1, NPLOC4, TARDBP, NDRG2, NEXN, PABPC4, HSPB6, RPL18, UBE2N, KRT17, TLN1, DAAM1, CAVIN4, ROR1, PABPC1, TPM1, PARP4, MSN, GGT5, PPP2CA, THY1, MYOM1, GBE1, DARS1, SNX6, DBNL, YARS1, RPS13, RAP1GDS1, HADHB, NSFL1C, RAB5A, RPL15, PDXK, PARK7, PLAA, DNAJA2, STXBP3, SEPTIN11, USP14, FKBP3, TNNT2, PHB1, DLG1, HTRA1, OTUB1, FASN, ANXA1, ATP5PD, ARL3, POPDC2, NCKAP1, KRT18, CHMP6, PDCD6, AP3B1, HNRNPA3, QDPR, RPL27, TMSB4X, CLIC4, SLC44A1, TUBB2A, LANCL1, LRRC47, NXN, PRSS23, HSPA2, PFKP, SEC23A, ELOC, GNAO1, PSMD1, HSPA1A, STRAP, MYL12A, SERBP1, RNPEP, MYL4, PPIB, ATP2B4, GSTO1, AQP1, SDC2, RPL32, DYNC1H1, FLNA, SLC1A5, ACTR3, SERPINF1, FERMT2, RPS20, RFTN1, HSPA9, ASAH1, PRDX6, EIF3F, AIMP1, CORO1B, RALA, NAP1L4, PSMD11, CYC1, TPP1, H2AC20, PAFAH1B3, CAP2, RPS16, MYH6, FN1, XRCC5, PSMD7, NT5E, CTNNA3, SEPTIN9, EIF3E, SEPTIN8, LYPLA1, PKM, CORO1C, PLEC, GSTM3, SH3BGRL3, CACNA2D1, TUBB, CAPN1, ANXA3, CCT7, FARSA, APOC3, ABR, TPP2, EEF1A2, DNM1L, YBX3, EHD1, RPL10A, SRSF3, PGAM4, FTH1, SCARB2, HLA-A, CNP, EIF5B, INF2, CASK, BROX, RPL19, RARS1, SORBS2, AKR1A1, XIRP1, CPNE1, COPB2, SNAP23, TNPO1, PFN1, NES, SLC8A1, PLIN3, NNT, AP1B1, PRMT1, ITGA11, SEC31A, FBLN2, CBR1, KHSRP, TUBA4A, RO60, ARL6IP5, CKMT2, PALM2AKAP2, MYADM, EEF1B2, PTGFRN, USO1, RPS18, TUBB6, RPS15A, ICAM1, PSMD4, PSMA4, GNG12, RACK1, ARHGDIA, TFRC, NCAM1, ATP5F1B, EIF3A, AK1, TWF2, PSMC1, GSK3B, WARS1, ADPRHL1, DDX6, XPNPEP1, PARVA, AP3D1, EIF5, IST1, SLC2A3, BCAM, NDRG1, RAB2B, DTWD1, ANXA4, VPS35, PSMA5, CPNE3, ACADS, CCT2, SEPTIN5, MAP3K20, DNASE1L1, NIBAN1, EEF1D, FARP1, H4C1, SNX3, RPL26, PGM3, FARSB, MARCKS, TCP1, ABCC1, CDH2, FTL, G3BP1, FKBP4, FLOT1, YKT6, PRDX1, DCTN1, SLC25A4, GDI2, ECPAS, LPP, CD58, NME2, PGLS, ALDOA, STAT3, AP2A2, PPP1CB, PLS3, DDX5, CMPK1, GPC1, ARHGAP17, FLOT2, CTNND1, CRYAB, GNAS, MAP2K2, PSMD3, SND1, SHISA4, RPL27A, RAI14, HSPG2, NAMPT, STK38L, PSME2, USP5, MYH11, SEPTIN7, ATP5PB, MYLK3, PA2G4, COPA, GALE, ATP2A2, NAP1L1, CPNE5, RPS17, PTBP1, KTN1, VPS26A, CAND1, CCT3, ENO1, EIF2S3, CAPZB, ISOC1, SDCBP, BST1, TXN, RTCB, NDUFV2, POPDC1, GNG2, PRKACB, UBR4, PRKACA, RPL13, PSAT1, OXSR1, ATP2B1, EIF4A3, DDX17, ITGA5, SMYD1, HNRNPH1, CD47, RTN4, HLA-B, TLN2, FDPS, MAGED2, DPYSL2, GPI, PDIA3, CKB, EEF1A1, ATP5MF, LAMTOR1, PTRHD1, VIM, YBX1, PDLIM3, MYL7, HNRNPH3, MYH7, ST13, SPTBN1, PCDH7, PIN1, UQCRC2, SRM, DNM2, CARS1, DES, ACTR10, SLC2A1, RAB13, ANK2, RHOC, EIF3L, GFUS, ANKRD1, UBA1, EIF4A2, MCTS1, PDLIM1, RAB2A, PDGFRB, STX4, APOA4, SLC3A2, CYB5R3, PGD, RAB18, LDB3, COPS8, PSMD14, PSMD8, TAGLN2, PRKAR2A, TXLNB, MCAM, ITGA3, RPL24, DAG1, PEBP1, UBC, CACNA2D2, DCTN2, GNA11, COL6A1, RAP1B, EIF4G1, FILIP1, ACO2, SEPTIN10, ROCK1, PDCD6IP, PHB2, EIF2S1, MDH1, H2BC11, DDAH2, DYNLRB1, GET3, RHOA, RPS10, MYL9, IDH3B, HSPB2, COPE, ACLY, PFDN5, CASQ1, SYNM, CAMK2B, RPL7, GSR, COL18A1, UGP2, ANPEP, HEPH, DNAJC5, LDHB, STX7, HSPB7, CSNK2A1, PPP2R2A, ARHGAP1, ATP1B1, CD276, UCHL1, MYH10, RTRAF, RPS25, RPS8, ACO1, LTF, RPL36, CFL2, TOM1, RAP2B, PSME1, FSCN1, PSMD13, NUBP2, CAP1, SEPTIN2, PTK7, CNN2, ALDH16A1, UBE2V2, BDH2, PSMC6, SLC1A4, MT-CO2, PSMC3, DLST, CD44, ITGB1, RUVBL2, AKR7A2, GSTM2, FKBP1A, LAMC1, AP2A1, DSP, CFI, ANXA7, TUBB8, IQGAP1, MAPK1, HSPB1, MYOF, AGL, DLD, HUWE1, DPYSL3, CSE1L, TMED10, PGK1, DYSF, XRCC6, CAVIN2, GALM, PKP2, DNPEP, SLC16A1, RTCA, MYBPC3, UBE2L3, NID2, ANK3, STIP1, CSRP2, CSPG4, GMPPB, HLA-C, RAP1A, ITGB3, MTHFD1, PEF1, SPTB, LAMB1, LDHA, KLC1, CDH13, DDX1, MAP4K4, ARF6, VAT1, PLXNA4, CD9, TOM1L2, VLDLR, LARS1, RPS9, EIF5A, PGAM2, ILK, RAB6A, GNAI2, FLII, FLNC, INPP4B, GLB1, EEF2, PLPBP, RPS6, GALK1, TXNRD1, PSMA7, EIF4A1, TPI1, WDR1, EEA1, NEDD8, TNNC1, FABP3, NDUFB10, GOT1, TPT1, GNAI3, RPS3, ITGAV, RPL22, EDIL3, UCHL3, EXOC8, ANXA2, VARS1, GCN1, PRDX5, GYS1, DLAT, RPL5, EHD4, TUBB3, PCBP1, UNC45B, EFNB1, PPP2R1A, SERPINB6, ATP5F1A, KRAS, FN3K, UQCRFS1, LAMA5, ACTR2, CTNNA1, EIF2B4

Column: JEX2-5-e70202-s005.xlsx-20230330-Proteins-all_no_duplo-GeneID
Genes (1071): RAB18, KHSRP, LRRC47, EIF3I, PSMA1, CAV1, FTL, PLAA, IPO9, CKB, KLC1, TPP1, DDX1, ROCK2, SND1, MAP2K2, ATP2B1, RHOA, CYFIP1, UBQLN2, ARF3, CALD1, P4HB, CCT2, MAP1B, PGAM1, GSTM3, COPS6, EIF5B, TPM1, SPNS1, PACSIN3, GSTM2, DES, RAB5B, ICAM1, MYLK3, NXN, RPS13, RAB10, MYH11, NDRG1, ADPRHL1, ANPEP, HMGB1, CASQ2, EIF3D, TOM1L2, CXADR, ENO2, PTRHD1, PRDX1, SRM, PGK1, MT-CO2, LPP, RPS4X, BLVRA, COL4A2, PPP1R7, NEDD8, HSPB6, CD58, MFGE8, CD47, RAB14, CKM, SNX3, NME2, ARPC5, TNNI3, EIF3L, BASP1, ZYX, NIT1, ITGA5, HNRNPDL, MAP3K20, CAPN1, EIF3M, GSTP1, ARHGAP1, CRYZ, NIBAN1, XRCC6, FARSB, RUVBL2, CYB5R3, RPS18, CAVIN4, TFRC, HNRNPH3, YBX1, SEPTIN5, NUTF2, CAVIN2, APEH, ANK2, DBN1, ITGA9, SRSF1, CTNNA1, CHMP6, DUSP3, ELOC, GPC4, COPS7A, NIBAN2, TPM4, LANCL1, MYH7, NT5C, PPP2R1A, DNAJC5, NNMT, UBR4, PSMD5, SELENBP1, FARSA, DNASE1L1, PLPBP, ILK, PAK2, PSMA4, RPS5, FDPS, NAXD, RAC1, ACO1, AK2, TUBB4B, PSMD12, HNRNPD, ALCAM, PITPNA, MCTS1, GNAI3, MTPN, PFKM, SHISA4, S100A13, CSRP2, EIF2S3, SFRP5, GPC1, PSMD13, EFHD1, PABPC1, RPS24, SEPTIN9, TARS1, VAMP3, PCBD1, CAPRIN1, LAMC1, BAG3, ITGA2, PTPN11, ZRANB1, TNPO1, MARCKS, IDH3B, PPP5C, RPS17, RPL24, ITGB5, RPS2, PICALM, CDC37, CARS1, TSPYL2, LSM5, KPNB1, PFDN5, RPS9, APOBEC2, EIF3C, RPS21, ATP1B1, APOA4, IGFBP7, TMED9, VCL, LSM3, AGL, STRAP, CCT8, PSMA5, SFRP1, SLC25A3, PIN1, RRAS2, TOM1, PGM1, AKR7A2, PSMC5, RPS6, EIF5, PSMA7, LASP1, ABCE1, DYNC1I2, EIF3A, ITGB1, ADH5, GNAI1, CACNA2D1, OLA1, CSPG4, ANXA11, HNRNPA1, EEF1A1, NRAS, HLA-A, PLS3, MYBPC3, AKAP12, ITGB3, RAP2C, PDXK, RPS27L, KRT4, RHOG, RPS20, TPI1, VASP, RPL14, G6PD, TARDBP, STAT3, STMN1, PSMC4, IPO5, PURA, COPS8, LARS1, PPP2CA, ACAA2, CAP2, DNPEP, ACTR1A, CD36, DAG1, MTHFD1, KANK2, THY1, TXNRD1, NDUFS8, LAMA2, ITGA11, RPL4, PRDX3, ASAH1, TUFM, ENO1, ECPAS, AARS1, GNB1, CCT4, NAMPT, NTN1, NUCLEOLIN, VDAC2, DARS1, GNAI2, LDHB, G3BP1, PGLS, INPP4B, ILF2, GNAS, DDX6, FBLN2, CS, CFL1, BPNT1, MDH1, SULT1E1, RPS16, PFDN6, CBR1, ATP1A2, PPP2R2A, GLB1, CRIP2, CYFIP2, PPP1CB, GALK1, EXOC1, DAAM1, DDAH2, SRI, COL6A2, MCAM, H1-0, DYNLT1, HNRNPL, RAD23B, EPB41L2, SH3GLB1, MAGED2, AP1B1, TLN2, GPX1, DYNLRB1, IARS1, RPS14, NDUFB10, DLG1, GALE, MAPK14, EHD3, GYG1, QPRT, CD81, OXSR1, ITGA7, SLC8A1, NRBP1, RPL36, TUBB2A, ALDOC, ARHGDIA, RAB7A, PFDN2, HLA-B, HNRNPK, RPL17, FAP, SHISA8, ACTR2, TSPAN9, CCT3, HSPA9, FLOT1, RBPMS, HSPE1, RAB13, BSG, MYH1, KARS1, IST1, NAE1, RAB5A, ARL3, RAB23, KTN1, PRDX4, SNX6, COPB2, AP2A1, EIF4A1, CACNA2D2, GRB2, ALDOA, PRDX2, SLC16A1, MAPK1, MYL12A, EIF3E, PON1, THOP1, PTK7, GOT1, TPP2, PDLIM5, SLC2A3, TXN, RDX, ME1, TNNC1, ATP5PB, TAGLN2, ACO2, RPS26, GFPT1, RAP1B, PSME1, EXOC4, FLNA, CD276, KRT18, VPS29, MYH10, SLC12A2, MPI, GLOD4, PCBP1, ESD, FARP1, ANXA5, RPL23, ECH1, CAVIN1, CAMK2B, SNX2, EPHA2, PLSCR3, KIF5B, KRT17, PGM3, INF2, RAP1GDS1, PLXNA1, CSRP3, UCHL1, TALDO1, SNX1, TUBA1A, VDAC1, ADAMTSL4, QDPR, POPDC2, AP2A2, ARPC1A, HSPA1A, CLIC4, PEBP1, MYOZ2, TNC, NDUFS1, NEXN, HADHB, PRKAR2B, GSR, UQCRC1, PTGIS, SNTA1, HUWE1, LMOD1, HSPB2, CPNE5, STX4, HSPB1, RPS7, ATP5F1B, HINT1, SLC1A5, BLVRB, WARS1, PEF1, ATP5PO, GDI1, BST1, SEPTIN7, MYL4, TPM2, COPE, ACTR3, PSMD11, TAGLN, NCAM1, CAPZA2, DSC1, GCA, IDH2, CALU, ACTR10, AP3D1, CAND1, STIP1, MYL7, PDIA6, PAICS, PFN1, PAFAH1B2, CPVL, NPEPPS, CTNND1, TUBB3, MMP14, COL6A3, LAMP2, RACK1, RPL27A, ADSL, TWF2, PREP, CCT7, ACBD3, GALM, RPLP0, CPNE3, PLXNB2, COL1A2, TMSB4X, RUVBL1, ANXA4, EHD2, PGAM4, PSMC1, PGAM2, STK38L, RPL32, GMPPB, PDLIM3, ATP5MG, TUBB8, PFKP, ILF3, FSTL1, UBE2V2, MYH3, FLII, EXOC8, DYNC1LI1, NRP1, RPL5, DNM1L, ROR1, AKR1B1, PSMD1, AP3B1, CMPK1, AK1, ETFA, YWHAH, AP2M1, USP5, AHSA1, SEPTIN11, SERPINE2, SEPTIN2, TNNT2, CCT6A, PALM2AKAP2, UBE2N, GYS1, GNG2, PLXNA4, CLIC1, VCP, GRHPR, SERPINH1, MYH6, GNAQ, PRKACA, PPP2R5D, NPNT, WDR77, ARF6, XRCC5, EPM2AIP1, CKAP4, FSCN1, SEPTIN10, XPNPEP1, SLC2A1, EIF4G1, CDH2, NAP1L1, CHMP4B, RAI14, ACTR1B, EHD1, CASP3, TPD52, LTBP1, THBS1, RAN, CTNNB1, RPL26, PDLIM7, WASF2, UBQLN1, HEPH, FKBP3, ANGPTL2, SLC3A2, HSP90AA1, MYL3, EEF1G, HDHD2, KRAS, ELN, AQP1, EIF3B, RPL30, DTWD1, BZW2, ATP1A1, UGP2, TFG, TP53I11, LDHA, PSMB5, CALM1, SORBS2, RAB1A, YARS1, ANXA2, RHOC, RFTN1, KLHL41, UQCRFS1, PSMD14, CYC1, NES, RPSA, SPTB, PSAT1, HSPB7, PRMT5, RPL38, ANXA3, CASQ1, COPB1, HNRNPA2B1, PDHB, MAT2A, LGALS3, TPT1, PTGR1, DLST, PSMB4, ARHGAP17, PSMB1, RPL19, PRSS23, SCARB2, RPL35A, DSTN, UNC45B, PSMD6, ATP2A2, PSMD7, YKT6, EDIL3, GOT2, RPL6, TPD52L2, RAB2B, RAD23A, CASK, NECTIN2, COL12A1, ATP5MF, HNRNPF, SERBP1, MYOF, MYL9, LAMA5, SH3BGRL3, H1-2, PARK7, RPL35, ARCN1, PTPA, DSP, ATP1B3, USP9X, SMS, PPP2R5E, ATP5F1A, PSMD3, COL3A1, ARPC4, EEF1B2, LAMB2, RPL11, COL15A1, XPO1, PSMD8, CAST, BDH2, EIF3G, S100A10, AHNAK, PPID, HNRNPH1, VLDLR, SRPX, HSPA4, ANXA7, OSBP, EMILIN1, LGALS3BP, USO1, CNN2, ACADVL, TCP1, PDLIM1, RPL12, RAB6A, KRT8, COL6A1, COL1A1, RRAS, PCDH7, FNTA, RAB11B, HNRNPR, LTA4H, ACAT2, DLD, SUSD2, ARF4, RHOQ, POPDC1, IQGAP1, NNT, DBNL, TUBA4A, ANXA6, FLNB, RNH1, CAPNS1, RPS3, FABP3, EIF2S1, SORD, OTUB1, COX5A, TMED10, EIF4A2, PDHX, RTCA, SMYD1, VIM, EHHADH, EIF3K, RPL18, LRP1, RAB2A, H4C1, PSMB7, PLIN3, TSN, S100A11, PSMC2, ABCC1, PLEC, RPS19, PACSIN2, DLAT, PPIA, PSMA2, NAGK, PDIA4, DDX3X, SLC44A1, DNM2, NUDT5, PGM5, COL18A1, UBE2L3, UCHL3, GPI, CPNE1, SYNCRIP, SCRN1, GCN1, RPL15, FKBP4, LGALS1, DDX17, SDCBP, LAMB1, CFB, PRMT1, EEF1D, CCT5, UQCRC2, CLU, PA2G4, GNA11, RPS15, STRN, FN1, FHL1, MSN, VPS35, NUBP2, ENG, HNRNPA3, LTF, RPS15A, SDC2, CNP, TBCD, ELAVL1, RO60, FILIP1, CTNNA3, SEC31A, DDX5, MAP4K4, MYADM, LYPLA1, BCAM, TTN, NAXE, CDH13, MB, EIF3F, STXBP3, ATP5PD, CD151, CFL2, GJA1, ST13, CD44, HNRNPU, MVP, ANKRD1, PALLD, EZR, CSE1L, IPO7, SERPINF1, GPD1L, MACROH2A1, RPL13, HADHA, PDGFRB, CCDC80, EIF2S2, MYL6, ATE1, RPS3A, EEF2, NCKAP1, XIRP1, TRPC6, CUTA, FKBP1A, CYCS, DNAJA2, EEF1A2, SYNM, EIF4A3, PGD, LAMTOR1, NAP1L4, CORO1C, WDR1, HSD17B12, RPL9, AIMP1, SLC44A2, ANP32A, CAPZB, DCTN1, PFN2, NUDT4, CLTC, DERA, SPTAN1, EIF2B4, GPNMB, KCTD12, MYOM1, PTBP1, ACLY, H2BC11, NUDC, ENO3, PSMC6, CORO1B, YBX3, THBS2, CALR, EFNB1, STAT1, PHB2, PARVA, YWHAG, COPA, CD9, GLO1, C1QBP, ANK3, NARS1, CAND2, NPLOC4, PSMA3, GSK3B, PIR, ARPC1B, ABCF1, RAB1B, HNRNPAB, DPP3, SLC25A4, RPL7, RTCB, RTRAF, RPLP1, HSPG2, ABR, RPL39, NPTN, TUBB6, NT5E, PRDX5, NMT1, NPPA, GNG12, CSNK2A1, HSPA2, MYL2, NDUFV2, PDIA3, LDB3, NACA, NDRG4, GSTO1, EIF5A, MYH13, RALA, PHPT1, PPIB, UBA1, GET3, PLSCR1, STOM, ACADS, RPS10, NID2, DCTN2, PRKAR2A, RPS8, CLEC3B, HARS1, PARP4, CAPZA1, PSMC3, RNPEP, SH3BGR, SET, HSP90B1, RPL21, EEA1, DDX39B, PSME2, RPL27, UBC, MAP1A, GANAB, FN3K, MDH2, FTH1, GFUS, TLN1, NDRG2, PDCD6IP, CNDP2, VAT1, ARPC2, DNAJA1, VARS1, PSMA6, HDGF, AP2B1, SPTBN1, SNAP23, RIC8A, SLC25A5, USP14, CRKL, STX7, HLA-C, CNN1, PAFAH1B3, ATP2B4, FLOT2, NHLRC2, COPS2, SRSF3, VPS37C, CAMK2D, PHGDH, VPS26A, ARL6IP5, PSMD4, DPYSL2, JUP, RTN4, RPL10, PHB1, COPG1, IMPA1, APOE, RPS25, TIMP3, SCAMP3, CANX, DDB1, CLTA, PABPC4, GGT5, HTRA1, HK1, DPYSL3, RPL22, CAPN2, GBE1, SEPTIN8, ITGA3, DYSF, RPL7A, RAB5C, NSFL1C, PRKACB, YWHAQ, GNA13, PFKL, MYO1B, RAP2B, ECE1, BROX, RPL10A, SGTA, C4A, THSD4, EHD4, PI4KA, GDI2, RAP1A, TUBB, UBE3C, RSU1, MYH9, ANXA1, SLC1A4, SOD1, CFI, UBA6, UBA3, SERPINB6, HSP90AB1, PAFAH1B1, ATIC, AIMP2, ITGAV, AKR1A1, UBE2D2, TXLNB, HSPA5, GNAO1, IDE, PDCD6, RPS23, SERPINB1, COPS4, H3C1, TPM3, AAK1, FERMT2, SH3BGRL, GPC6, SEC23A, RARS1, LMNA, PRDX6, POSTN, ROCK1, ISOC1, RPLP2, PKP2, UBE2V1, PTGR2, LAP3, PSMB3, ITGA1, HSPA8, H1-5, ALDH16A1, FASN, TSSK4, MYO1C
